Paper: PMC6200145
Gene lists read by software from the paper's tables and supplementary files (Rummagene). Names were converted to human gene symbols, whatever the organism studied; row order is not kept.

Column: NIHMS990778-supplement-1.docx-2-Supplemental_Table_3_All_variants_passing_segregation_analysis_6
Caption: tonic-clonic nor myoclonic seizures, were observed in any of the Japanese macaque clinical cases. **Supplemental Table 1**
Genes (49): NEUROG2, EGF, ELMOD2, FGF2, SCLT1, RNF150, PITX2, TBC1D9, CCNA2, ALPK1, NOCT, NOAZFP, PRSS12, INPP4B, CAMK2D, C4orf33, HSPA4L, QRFPR, SLC7A11, MMAA, NDST4, PLK4, OTUD4, SLC25A31, INTU, NDST3, PDE5A, TRPC3, ANXA5, ABCE1, GAB1, PGRMC2, TNIP3, NDNF, ELF2, MFSD8, IL15, LARP1B, MGST2, ANK2, FREM3, MAML3, NUDT6, ARSJ, SMARCA5, BBS12, AFG2A, PRDM5, BLTP1
